Paper: PMC9598725
Gene lists read by software from the paper's tables and supplementary files (Rummagene). Names were converted to human gene symbols, whatever the organism studied; row order is not kept.

Column: biology-11-01512.nxml--Gene
Caption: and 200 nmols of forward and reverse primers specific for the gene of interest (**Table 1**)  Primer Specifics. All primers were designed using NCBI Primer Design [39]. Each row denotes a specific gene, optimized species, F&R primer sequences (5′ > 3′), targeted sequence accession #, product length in base pairs (BP), percent efficiency, slope, R2, MT in RT+ samples, and exon boundary information. B = Bos Taurus (Steer), O = Ovis Aries (Wether)VIPPACAPOVPAC1VPAC2PAC1GAPDHPPIASDHAB2M
Genes (7): VIP, VIPR1, B2M, VIPR2, GAPDH, SDHA, PPIA
